Paper: PMC11402044
Gene lists read by software from the paper's tables and supplementary files (Rummagene). Names were converted to human gene symbols, whatever the organism studied; row order is not kept.

Column: mmc1.docx-0-Gene
Genes (22): ACP6 DIO3 EZH2 FBP1 FOXO1 GAPDH GHR GPX1 GPX3 HSPA1A HSPB1 HSPH1 IGF1 IGF2 MSTN PC SLC3A1 SLC6A14 SOD1 SOD2 TBP TXN
